Paper: PMC12494575
Source: Rummagene, which extracts columns of genes from supplementary tables. Genes are given as human symbols even where the study used another organism, and not in the table's order.

Column: mmc2.xlsx-Sheet2-SYMBOL
Genes (74): GPT2 ATF4 BNIP3 EGFR MTDH ASNS ATF3 DUSP1 PSAT1 ATG7 SLC3A2 MAPK1 SAT1 CHAC1 CXCL2 ACSL4 GABARAPL2 TXNIP ALOX12 ALOX15 SLC2A1 CD44 SLC7A11 CDKN1A BRD4 JUN NCF2 OTUB1 DDIT3 ALOXE3 TNFAIP3 GCLC DDIT4 FTH1 HSPB1 SLC40A1 NRAS RELA ANGPTL7 SQSTM1 STMN1 STAT3 MAFG BID CDKN2A SESN2 ULK2 RRM2 SLC1A4 VEGFA PIK3CA SRXN1 XBP1 HMOX1 NOX3 PTGS2 MAPK8 CEBPG MYB NQO1 AIFM2 HSPA5 IL6 GCH1 SOCS1 ZFP36 TXNRD1 PGD OXSR1 TRIB3 NFE2L2 IREB2 PRKAA1 GDF15

Column: mmc4.xlsx-sheet_1-FB23-2_upregulated
Genes (552): HSPA1A TMCO1 SKIC2 ERP44 MARCKSL1 CLIC4 ANLN SLC44A1 ALDOA CKB PLOD1 HNRNPC PSMD13 PGM1 ENO2 PCNA ACAT2 NELFB DDX17 ZC3HC1 ERH GINS1 DUT SNRPD2 TAGLN ST13 STOM CMAS PGRMC1 TMEM109 TPI1 LRPAP1 TECR COLGALT1 ADPRS MAPRE1 COL4A1 DYNC1H1 KIF11 RCN1 PDIA4 LAMP2 STMN1 THOC1 PHF6 TAX1BP3 MCFD2 CD44 ITGB3 ACLY PLP2 PSMB3 ATP2C1 APEX1 ACTL6A S100A13 CNOT2 DDX39B GANAB ASL IDH2 P4HA2 GGT1 CRK PRDX3 AP2M1 NUTF2 TES CTSB AKR1B1 PSMA1 TXNRD1 TOR1AIP1 TPR TPM4 SLC39A7 S100A6 GMPPA PSMD5 PSMB6 HMGN4 TAGLN3 U2AF1 U2AF2 UBE2O HSP90B1 SCP2 EGLN1 MAP1LC3B PEG10 FSCN1 ACTN4 RPS3A NME1 DCBLD2 SAE1 ARF6 RRM2 USP5 PARP1 KANK2 NUP188 NUCLEOLIN EIF4G1 ACADVL PCYOX1 HLA-C TMED7 CLCC1 SULT1A1 UGP2 ALDH18A1 THOC6 ELOC BCKDK CFL1 WDR45B RNPEP ANXA4 CAV1 PYGM PFKP GSTP1 SLC25A11 CALM1 TGOLN2 EHD2 UBE2L3 KIF2C ATP2B4 PYCARD PRKDC PTK2 GYS1 VCL ACTR2 TBC1D5 ASPH GNAI2 MYH9 CLIC1 PLS3 MAP1B EIF5A UBFD1 GDI1 FLNA SEPTIN2 PEA15 PSMA2 HLA-B HNRNPL ITGAV LDHA GSPT2 MDH1 YWHAH LMNB1 RAD23B GSN NIBAN2 TMEM65 ERO1A KIFC1 SCRN1 LUC7L2 MLEC NIT2 OTUB1 CALR SIPA1 CAPZB UQCRC2 ATP6V1G1 CAPZA2 RBM22 ADD3 SPTAN1 CLTA AMPD2 AHNAK2 RBM12 XRCC5 ELOB KARS1 PLIN3 KHSRP MSMO1 CPD PSMA3 ARHGEF16 UCHL3 SMAP1 ERP29 MGST3 YWHAQ SCD RTL8C PPIB TAF9B CNOT9 H2AZ1 BLVRB MDH2 COTL1 TUBB4B UBE2H GBE1 UTP15 MAGED2 THRAP3 COPS3 CACYBP PCMT1 SURF4 CLTC RPS17 POLR2H DARS1 SFXN3 FEN1 PSIP1 TOP2A TCEAL4 CNPY2 ENSA MYH10 PSMC6 UBE2M FIS1 DDT RPN2 DDAH2 BZW1 UAP1 ADRM1 PAFAH1B2 IQGAP1 NNT MATR3 HPRT1 CNN3 DCTD SRP9 CUTA EEF1B2 CKAP2 ACSL3 SPP1 PDXK EHBP1L1 RAB5C ITGB1 YWHAG TWF1 ATP5F1B ESYT1 GSS UMPS G6PD EIF2B1 CTTN UBE2V2 CALU PGM2 ACP1 EIF4A3 CAVIN1 STIP1 ACYP2 GLG1 AIDA UBE2Z ALKBH5 DERA MAPK1 LGMN C1orf35 COL6A2 CS SEC11A CARHSP1 COPB1 TFRC EEF1G SMARCC2 SLC2A1 UBA3 EPS8L2 CHCHD3 NUCKS1 SVIP FKBP10 CDK1 PRKCSH LONP1 DPYSL2 STT3B SOAT1 GGH DUSP3 TK1 KPNB1 TCEAL3 CDC42 UBA1 ADD1 CAPG TLN1 ENO1 WDR1 TACC3 CAPZA1 ACTR3 PSMA5 FLNC ILF3 PGRMC2 MARCKS CKAP4 NEU1 THOC3 SGTA SUMO1 MRGBP PTGES3 SEC24D NAGK EMC8 EZR PSMD2 FAM50A CSRP1 NMT1 LNPK HK1 ROMO1 USP14 GPI SEPTIN7 NDRG1 CTSD VLDLR BANF1 ADH5 HSPA4L TBCB PSMB4 DLST COL4A2 HMGB1 EBP DBNL PTBP3 IMPDH2 H3-7 DHX9 ATP5MF SRP19 RTN3 STAT3 ARPC1B CIT DYNLL1 LAMP1 SRPRA ADA LMNB2 CRIP2 PAPSS1 SEPTIN9 PEBP1 GALNT2 NSFL1C PHGDH CSTB PGK1 SEC23A CA2 LRRFIP1 IDH1 TM9SF4 TAF15 CPOX ATXN2 SLC25A3 YWHAE NECAP2 HLA-A LASP1 RRBP1 HMGA2 AK4 TMED1 HYOU1 PYGB SPTBN1 SLC25A10 CANX RPL38 ANP32A AHNAK NPEPPS TXNDC5 SLC16A3 BASP1 CYB5B FLNB NRBP1 JPT1 ELAVL1 COL18A1 VCP OXSR1 DNAJC9 TUBA4A TUBA1A NEDD8 GSTK1 GPX1 P4HA1 CBX5 DENR RFLNB GNE BSG GNB1 PCBP1 PRDX6 ARPC2 TUBB3 FASN GSTO1 P3H4 CORO1C CPM PDLIM5 ZNF326 PGAM1 P4HB GNAS SNRPG TUBB4A CASP3 SRSF9 HNRNPM PFN2 PSMC1 MSN RSU1 RPA1 ANXA5 CAPNS1 SRP14 TMPO CYB5R3 AGRN RPS26 FKBP2 AP3S1 PAFAH1B1 ALDH7A1 DHCR24 RBMX PRDX4 UCHL1 HSP90AA1 SH3BGRL QDPR MYL6 PTMA LAP3 HSPA5 CRABP2 STX4 HYPK PLOD2 S100A16 DBI DEGS1 DYNC1LI2 SLC25A1 LSS AIF1L NOL3 MAP2K1 PSMC2 ACO1 LGALS3 SH3BGRL3 MPDU1 RPS24 TPD52 HK2 HMGN1 BNIP3 GAA EIF4H HNRNPUL2 S100A10 PFKL LMAN1 CD59 ZNF185 TKT INA PTPN1 CAPN2 LIG1 CALD1 HMGN3 CPSF6 LMNA NPM1 MTPN SKP1 PDCD6IP WFS1 TPX2 GSTM3 PLEC RBBP7 FAM162A TSC22D2 TGM2 PSMA4 OGA MTR SMS NAMPT ARPC5 LGALS1 OGFR SMC1A VAT1 KHDRBS1 RPL35 ANXA6 PSMD4 PLXNB2 SRI LUC7L PSME1 SNX3 XPNPEP1 SNX1 H2AC21 GALE PDIA3 GRPEL1 SERPINH1 COL8A1

Column: mmc4.xlsx-sheet_1-FB23-2_downgulated
Genes (397): NDUFV2 DDX27 LAMTOR1 RPS19 ARL1 LRPPRC BMS1 NOLC1 NOP58 FAF1 PPP1R18 HNRNPA1L3 DAP3 PRKAR1A RPL7A ARL6IP1 IDH3B FBXO7 PAK2 PRPF4 APOL2 DHX15 PPA2 RPL23A RAB18 DNPH1 ACAD9 EXOSC2 CTNND1 PPAT GFM1 RAI14 PSMD9 THOP1 POLR2A UTP3 EBNA1BP2 MACROH2A2 SLIRP HADH WTAP KIFBP NDUFA10 VAMP7 MCCC1 BYSL TGFB1I1 ACACA LSM1 DPY30 WDR12 RAN BOP1 STAT1 DDX56 DDX39A KDM1A TMEM258 MTDH DNAJC11 SMC4 PTRH2 PUF60 ZFR RPS25 RPLP1 MRPL4 ATP6V1B2 CTNNA1 ADNP UPF1 RPS15A RPL8 CDH6 MRPS23 DHX30 RTCA RPL23 EP400 FAU SNRPD3 HSPA14 UBAP2L TOP1 C11orf98 NCAPD2 AGPS EIF3M USP39 TOMM40 NDUFA13 NNMT EPPK1 PTER HINT2 RBM39 NUFIP2 SRSF11 TRMT10C WASL EIF3H SNRNP40 EIF1AX SLC25A24 CELF1 RPS14 HNRNPR ATP1A1 PHACTR4 PABPC1 TSLIG3A LARP4 TJP1 RPL10 HSPBP1 EEF2 POLDIP2 PRRC2C ILK BCAR1 NUP107 MDN1 IFI16 PPP1R13L PFAS QKI MRPS27 EDC4 NPC2 WDR43 GCLM HNRNPF RIC8A PABPC4 CNN2 CTNNB1 PUS1 COMT HOGA1 NUP205 CHERP RPL19 ITCH VARS1 RPL36 PPP1CC HSP90AB1 MCM2 NDUFS1 PLRG1 HMOX1 MMS19 RACK1 ABCE1 TMEM14C PNPT1 CSTF3 RPL7L1 HNRNPDL PARK7 TELO2 PES1 COPG1 HDHD5 GCN1 NCAPG PDZK1 MANF SON MSH2 NUP153 NACA SRP54 TGFBI TMPO GOLPH3 PAX8 PSME3 MGMT RPIA AP3D1 EIF1 NUP98 BRIX1 MTX1 GOLT1B FASTKD4 PCBP2 GATAD2B MTA2 GMPS MTHFD1 TUBG1 DARS2 NDUFA9 NOL11 PRPF6 POLR2B HMGCS1 BAIAP2L1 UROD MAP7D3 BUB3 SRPRB MRFAP1 HSPD1 DNAJC7 VAC14 CAT PRIM2 HDLBP DRG2 GART CLIP2 CAD MET AP1G1 ILKAP RAB3GAP1 DLG1 CLUH MAP2K2 RPS2 CARS1 TYMS MPHOSPH10 NAA25 EEF1A2 NOSIP GTF2I BID RPS15 ACO2 POLD1 HDAC2 RPS21 NDUFA8 TOP2B NUP214 CKAP5 NOP2 THOC2 SCD5 ADAR PLCB4 MCMBP SDHA IDE NAA15 ISOC2 IPO8 RBM42 BTF3 PNO1 TPM1 FAH NES FRG1 OPA1 PPME1 PRPF19 MAPK14 GOLGA3 EFTUD2 CNBP MRPL37 MRPL43 MCAM TMEM9 PTBP2 ANXA3 DCK G3BP1 MRRF MRPS35 HSPH1 COPS2 SART1 RANGAP1 DSP LYPLA2 CNN1 EFHD2 TEX10 RPL34 KPNA2 WDR36 IGF2R GPN1 AHCTF1 ALDH4A1 ECPAS ALDH1B1 C12orf57 UFL1 TSR1 UBTF FAM120A CBS SMNDC1 DDX5 DDX47 NRDC GOPC RHOG CSDE1 RAB10 GTPBP4 MYBBP1A NDUFS3 CCT7 AFAP1L2 GRSF1 H3C12 MRPL38 RIPK2 LAMB1 SERPINE1 EIF3D UTP4 PUS7 LAD1 GOLGA2 MCTS1 PGAM5 NIFK ABCF2 UHRF1 EIF2S3 UCK2 NIBAN1 RSL1D1 G3BP2 PFDN6 GOT2 SNRNP200 NDUFA5 RRP12 CAPRIN1 UNC119B SEC61A1 MRPS22 RPL32 YTHDF2 PDXDC1 DHX36 ETF1 LIMS1 FN1 SF3B3 CLPTM1L ACSL4 ATP1B3 IPO7 SRM SPIN1 RUVBL2 DDRGK1 MAT2A SURF6 PSMD7 ATAD3A HEATR1 ABCD3 EIF3A CHD4 CPNE1 LARS1 CPSF7 NUP37 NONO PRPF31 LPP ZNF384 HNRNPH2 PPP2R5C CISD2 HKDC1 NMD3 RHOC DDX18 RBCK1 U2SURP ACOT9 PDCD11 GSPT1 ATP6V1D EPB41L3 KRTCAP2 PRPF8 NUP133 USP10 COPG2 CCNK PDLIM7 DDX21 IPO4

Column: mmc5.xlsx-sheet_1-Gene_Name
Genes (918): CAPZA1 PSMB4 NAPA RPL39 NOL6 ARHGAP29 RPS2 STAU1 HADHA TMOD3 NR3C1 GGT1 NUCLEOLIN CLASP1 CD74 ERLEC1 TUBB PRMT1 PDP1 SSR3 LSM4 YWHAG ATP5MF PRKRA TMED2 PNKP TSN ENO1 KRT80 FUS CDV3 GDI2 HM13 ISYNA1 TAGLN2 SDC2 ENO2 DDT SRSF1 CLDN1 DSTN SEPTIN7 CCT8 NSFL1C RPL6 OPTN EPB41L3 KRT5 YWHAB PALM2AKAP2 TMEM65 MPDU1 VCL HBB VBP1 VMA21 COPB1 GFUS ARFGAP1 YTHDF3 GMFB IRS1 JPT1 LAP3 OST4 EIF5B PAK2 NPM1 AK1 CHCHD6 GSDME SCOC SHMT2 ASNS HSPD1 EZR ASL STX4 KHSRP SEPTIN2 TSPO RTRAF IGFBP7 XRCC5 SFN TLN1 ACTR3 DST RPL17 SP100 HSPE1 MOB1B AIF1L NEXN PAFAH1B3 PDCD10 CPNE1 ST13 TECR SLC7A5 SND1 RPS7 VPS26A SNRPD2 TBCB LRRFIP1 PPP5C GOLT1B MDH2 NAGK BCAT2 ADD3 PI4K2A HSBP1 ADA TAX1BP3 S100A13 RSU1 SLC35F6 LDHA DHCR24 SLC25A24 RPL15 OAT YBX3 ANXA5 CCT5 ACTN1 TUBB4B BCL2L1 PRDX5 ATP5MK TMEM33 GARS1 NXN CS NEDD8 CDK6 VAPB TNFAIP2 LAD1 RPL10A RRM2 CCDC6 XRN1 TMEM14C FAU IRGQ CHMP4B RPS9 PFKP ESYT1 TPM3 TXNDC12 CAPN1 SYNPO SNRNP70 ACTC1 H1-0 NECAP2 EHD1 PSMD7 CALR ACO2 ARHGAP1 UPF1 RAB3D IAH1 CORO1B CAPNS1 MAPRE1 ZC3H15 AGPS RRAS2 TAGLN RPL18A COLGALT1 DPP3 HNRNPA3 CBR1 AGFG1 PCNA RBMS2 PGRMC1 EHD4 ZYX EML4 NRM MYDGF PPM1H RPL4 LAMC2 KRT19 EFHD2 EIF5A HNRNPF NHERF1 CDK5 APMAP CCT7 ICAM1 TFG GORASP2 NNMT SLC1A4 ARF4 RPS27A ISG15 DDX1 PSME2 RPS3A BAX ENO3 EIF3G AAK1 APOL2 CLIC4 LGALS1 ABCB1 AK4 PLCB3 PCMT1 RAB11FIP5 IGF2BP1 RTN4 HSPA4 F3 EEF2 GPI PML PCBP2 ERP29 HNRNPUL2 CLIP2 GAPDH CALD1 MYO1B CRYAB NOP58 SPECC1L DDX17 PKM DDOST HADHB CLTA CAMK2D DYNLT1 CXorf38 ARHGEF1 RANBP1 TMCO1 CALU ATP5MG GATAD2A IQGAP1 HMGN2 DNM2 RAB2A VPS35 PPP1R12A AHNAK DPYSL5 HLA-A UXS1 VASP PPM1G OCIAD2 PICALM CYRIA PDLIM5 COPE HSP90AB1 LUZP1 DYSF STOM AP2M1 DNAJA2 RAD23B RALA CAP1 MYL6 YWHAZ ATIC RPLP2 BCAM TUFM TUBB2B RPL23A RNPS1 CCT6A CTPS1 HNRNPM MPST ALYREF AKR1A1 PCBP1 LRSAM1 RTN3 MYL9 PPIA WDR1 HMGN1 ACOT8 CYRIB DSG2 LRRC20 PRPS1 AK2 RPS21 VPS29 S100A11 BZW1 RPF2 ENAH GSTM3 GGH DDX18 MSN RPSA CDC37 LMNB2 ARF6 RPL27 NUP35 NAMPT PFN1 PRPF40A ARPC5 DDX39A SERPINE1 PAPSS2 ABHD12 CDKN2A RPS15 PRPS2 CSTB CARHSP1 CLIC1 NCKAP1 MBOAT7 PGLS RANBP3 OGFRL1 SNU13 PYCR1 UBE2E1 RALY AP2A1 LIMA1 YARS1 ELOVL1 GPD2 PIN1 NUDC ANXA11 ARPC1B ELOC PSMD3 CCDC124 CKB DPYSL2 CCT3 PEPD RHOC SH3BGRL3 SET TRIP10 ARFGAP3 CDC42 TMSB4X RPS5 HNRNPAB LRRC59 PKN1 LRPPRC SLC25A3 LANCL1 GSTO1 HYOU1 RPL12 RPL18 C1orf116 EPCAM NANS CD109 EBP EIF2AK2 EIF6 CORO1C MAP2K1 RAP1GDS1 ACLY EIF3K GALNT14 PPA1 PPP1R18 SPTBN1 LAMP1 CLCC1 RPL23 MYH9 REXO2 RBMX THEM6 SLC1A5 MAPK1 BAG3 VIM FKBP8 RPL10 SF3B1 MVP PPP2R1A CAB39 OGA ELAVL1 PHB1 PYCARD COMT CAST PTMA HSPB1 DOP1B GFPT1 LAMP2 VARS1 MOGS TMX3 FLNA PGAM1 EWSR1 ETHE1 ATP5F1B RNF181 STAT1 SURF4 PDCD5 CDK1 RRBP1 PDIA6 GSPT2 RBP7 PSMA7 ARHGDIA AP1G2 PDLIM7 NUP93 CDC42EP4 TUBB2A PEBP1 TCP1 GLS HK2 CNOT12 LMNA UBA1 DRAP1 RPLP0 TNPO2 EHD2 TSNAX TUBA1B HSP90B1 IST1 MSH6 FN1 PTMS UBE2J1 YWHAQ CSRP2 GRPEL1 PLIN3 NCEH1 EEF1B2 GMPPA ILF3 C1orf35 ACP1 CAD NOC3L OTUB1 TSPYL5 HNRNPA2B1 UCHL1 KATNB1 GNAS ARHGAP4 FSCN1 UGP2 SPR CARM1 PFKL XRCC6 CKAP4 CYB5R3 ACSS2 PDXK P4HB FAM114A1 PSMD14 PDIA3 ZC3H4 RPS3 TKT CCT2 VAMP3 RPL35 DCDC2 ARHGEF16 EIF3E QARS1 DDX27 CD2AP PSME1 EPS8L2 PDIA4 HDGF HSPA8 TUBA1A AP1B1 HINT1 NAP1L4 PSMD12 DERA CEBPZ SEC11A NOLC1 ANXA3 SNRNP200 NARS1 MDH1 TIA1 SEPTIN9 QDPR PCBD1 MAP1LC3B FLNB GLO1 RAN HNRNPA0 RPS16 TES EPPK1 SSR4 S100A10 CHCHD3 CCT4 PLEC PSAT1 MELTF INA HMGA2 SEC24C DBN1 DYNC1LI2 STK26 ARPC4 PPP1CB H2BC11 RRAS DCTN1 GPRC5A CAPN2 CUTA WDR43 PRXL2A UCHL3 RAB5C EIF4H DNAJC10 CALM1 ANXA6 CAPG NIBAN2 NOP2 NGDN COTL1 MICALL1 SSR1 PUM3 UBE2H ACOT7 HKDC1 SRSF2 DYNC1I2 NACA MCTS1 S100A16 TUBA1C RRP1B ARF1 PRDX1 MYOF MARCKSL1 CMPK1 PCK2 LYPLA2 VAT1 PRPSAP1 CFL1 CRKL KRT7 DYNC1H1 UBXN4 RPS13 LNPK BCL2L13 FAHD2A CYCS UFD1 SMNDC1 SPAG1 PVR RPS24 PDLIM1 PGM2 RPL21 IGF2BP3 PPP1R13L SF3A1 ITPR3 STK39 ITGAV PSPC1 ANXA7 CYB5B CD44 VMP1 PIP4K2C GPT2 LPP PSMA3 PTRH2 PRKCSH PROCR AHNAK2 POLDIP3 VTI1A TJP2 ARPC3 TPI1 NT5C2 BOLA2B HDLBP BID SRP14 TUBB3 TGM2 STXBP2 IMMT PSMD5 UGDH EIF3F LAMA5 NUP54 DLST NONO NAP1L1 OCIAD1 RTCB GNA11 EIF3L EIF3C MYO1C RPS15A PLBD2 MTHFD2 MFGE8 NAPRT HYI ADSS2 L1CAM ALDH1B1 ENY2 SPTAN1 DAPK3 EIF3A CIAO2B HMGA1 SH3BP4 CANX MAP2K2 S100A6 SRSF3 SNRPA1 HNRNPH3 RAB10 MPHOSPH10 ACTB TMSB10 VDAC2 PRKDC MAN2A1 RPL7 UBQLN2 PEG10 CTNND1 CAV1 RAB3B FLII PES1 TCEAL3 JPT2 ACTR2 DHRS7 LSM12 RPL13 ANXA2 TOMM22 LETM1 STXBP1 SLIRP UGGT1 TMEM205 SVIL RPS10 DSP TARBP2 CDH2 CAVIN1 SLC2A1 MIF TRAM1 STX7 MTHFD1 PABPC1 SH3GL1 SH3BGRL RPS8 FTSJ3 SPCS3 FBL HMGB1 NFKB2 GDI1 GMPPB AKAP12 LASP1 ADRM1 LARS1 HMOX1 ATP5F1A HSPA5 CTTN PRDX3 SERPINH1 WARS1 LGALS3 HSPA9 MAP4K4 DYNLRB1 ATG5 SRC BTF3L4 ADD1 CLTC ERO1A PARK7 EEF1G PALLD GALK1 SQOR ADSL PEA15 HSD17B10 EEF1A2 PSPH PSMB5 TJP1 RASA1 COL4A2 GART DHX57 LONP1 SGPL1 PRDX2 ALDH18A1 GYS1 SELENOM PGM2L1 HNRNPA1 YBX1 DCTN2 HDGFL2 RPS19 NIFK PGK1 MAP7D1 DDX6 NPEPPS PSMC4 CYFIP1 TUBB4A ARHGEF5 CNN2 EXOSC6 PRDX6 RAB32 TPD52 TPM4 VPS4B EMD HNRNPL DR1 PPM1B EPHA2 LAMB3 BRI3BP AP3D1 HNRNPK CORO1A UBE2M GPX4 MACF1 PYGB GON7 UBE2V1 KRT8 PPP1R7 YWHAH RP2 TIMM50 PCYOX1 RPL38 SPATS2L HNRNPC HPCAL1 MXRA7 SSB XPO1 FKBP1A MAP4 SLC75A1 GLUD1 RAB6A HLA-B TMED1 ANXA4 MAP1B IDH1 P4HA2 SGTA TPD52L2 ARL6IP5 ILF2 OGFR EIF4B CYB5A EIF4A2 SLC25A1 PSMD9 VDAC1 PSMC5 RPS17 RPN2 IDE ACTR1A MYL6B NOP56 RPL27A RRP1 SRSF10 ALDOC RAB5B AHCY PAWR RPL14 TALDO1 LMCD1 PACSIN2 SDC1 PHB2 PTBP1 NME2 HEBP1 RPL22 DDX21 MYADM PDCD11 STMN1 GSTP1 RDX JUP APEH GLRX3 MYG1 MTCL1 UBE2L3 ERLIN1 TRIM33 SH3KBP1 PPFIBP1 FDFT1 POLR1G DPYSL3 HOGA1 SLC3A2 YAF2 TYMP EIF2S1 GGA1 MMS19 RPN1 GCN1 PAFAH1B2 PSMA2 GIPC1 ATP13A1 HSPA2 PYGL MAP1S SUGP2 GOT1 HK1 ARPC2 RPS18 MAP7 FSD1

Column: mmc5.xlsx-sheet_1-Gene_Name_1; mmc5.xlsx-sheet_1-Gene_Name_3
Genes (670): ABCE1 PDIA5 SEC24B AIMP1 COPA HNRNPH2 SPNS1 CTNNA1 NT5E PSMG2 KNTC1 NUP205 PGM1 ATP6V1F PHF3 CLUH LAS1L RBM25 PCID2 NDUFA10 SUPT16H SERPINB1 MRPL37 CHP1 PUF60 HMGB3 HNRNPH1 EIF4G3 NUP43 HDHD2 BCAS2 MYLK TBL1XR1 RAB7A GAMT M6PR TFB2M NIT2 ADH5 SUZ12 ASCC3 VAC14 UBAP2L DRG2 P3H2 PABPN1 MRPL58 PAFAH1B1 GLOD4 NADK2 CHD4 ANKRD17 PELO PTPN13 GALNT7 AFAP1L2 GTF3C1 CNP DOHH C12orf57 CTR9 TRA2B ME1 TTI2 SRPRB GMPS CEP97 XPO7 CTNNB1 FTO XPOT WDR77 DECR1 UBE4B PSMB7 LAMB1 PWP2 NNT MMACHC NUP85 NCK1 HMCES KPNA3 RRP9 RPP30 SNX6 DNAJB4 HPF1 KRT18 NAA15 SRI NUP155 ANO10 S100A2 PANK4 HCFC1 NDUFS2 PLRG1 TYMS METTL3 OXCT1 RAB13 YY1 CEP43 ARHGAP18 YARS2 KDM1A PDXDC1 U2SURP RFC2 UFL1 SMC4 MRPS6 RFC4 GYG1 ACAD9 EPHX1 TLE1 PRRC1 PHIP UBE2O ESYT2 PRPF8 DDX3X BUB3 MTCH2 LZTFL1 SEPHS1 LUC7L2 FHL1 PPP2R2A POLR2B NAA40 POR HSPA14 QSOX2 NTPCR CSTF1 NDUFS5 PELP1 DHX8 PLCB4 CTCF PLOD2 EXOSC2 PFN2 COPB2 NUDT16 AKAP1 RBBP7 SEC13 RGS10 PRIM2 ADI1 STAG2 C5orf22 TOP1 TMEM41A CMTR1 NMD3 IFI30 ACIN1 PHLDB1 CCDC50 CELF1 TBCE PRIM1 PPT1 TRAP1 SORD ATP2B1 KPNA6 DNM1 SNX9 ALDH6A1 XAB2 SMARCA5 RBM39 SGSH RBM10 TBC1D23 AP1S1 PPP6C YES1 PRMT7 BPNT1 PITRM1 GSR PTGFRN TUBGCP2 CRNKL1 IARS2 PPA2 BAG2 NEU1 VDAC3 ATP6V1B2 NDUFV1 SPECC1 DHX36 SULT1A1 GPN1 PODXL PMPCA PPP2R1B INPP4B PRMT5 KRR1 SQSTM1 TTC4 NCAPG2 PRPF3 CDH6 ACO1 IGF2R DARS2 G3BP2 MKI67 PLOD1 GBA1 DCBLD2 MTPN CYB5R1 CAT DNMBP LUC7L3 CRTAP GPKOW MDC1 NUBP2 H3-3B OSBPL9 P3H3 TNPO1 USP13 OSGEP DIDO1 YTHDF2 TARS1 KDM3B EHHADH RIC8A HSDL2 FUBP1 BLMH FLOT1 NUP160 GEMIN4 GSKIP SCCPDH ACTN4 CDC20 NFU1 RFC5 MOXD1 MAT2B ITCH GAPVD1 DLAT MRPL47 CEP170 CORO7 VAV2 PUM1 MBD3 SPAG7 TOP2A CDK5RAP3 SRRT LRPAP1 COASY SMC3 RDH11 RBM8A TACC3 DCUN1D1 RNF40 P3H1 MTR NELFE RRAD RASAL2 ACAT1 MESD MCCC1 DNAJC13 RPAP3 PRKCI MRPS27 POGZ DHX30 ACBD3 ARHGAP17 OGFOD3 TMEM9 RFC3 MOV10 USP15 HNRNPA1L3 EIF1 UBE2C USP7 CBFB THOC2 RPS29 UFSP2 NAA25 DNAJC11 AAMP DLD TXNRD1 PBRM1 ACSL4 SDHA CKAP5 MTREX WDHD1 VTA1 METAP1 SPP1 TOMM70 ATP6V1A POGLUT2 RPA2 EPS15 HAT1 PFKM NDUFB11 HMGB2 SNRPD3 ACOT13 SEC16A EIF4G1 FADS1 GTF2I MAGOH SPART PIK3R4 SUN2 USP48 TAF15 PMVK ATP6V1C1 NXF1 DNAJC7 UNG NASP KAT7 CDC123 SCRN1 HLTF HNRNPU IPO8 ABHD10 ATG3 ARIH1 FAF2 PBXIP1 MATR3 CRABP2 TGFBI RPRD2 AFG2A PRPSAP2 BAZ1B VAMP7 UBASH3B BAZ1A ACSF2 RFLNB MRPS7 DDX28 TXNL1 PPP1CA MED24 THUMPD1 NLN PHPT1 PTGES3 RAB3GAP1 MRPL28 NUMA1 ASH2L INTS3 PRPF6 TCERG1 ABCF3 SLC44A1 MYL12A MRFAP1 PAIP2 RBM4 KIF23 RAB3GAP2 BRCC3 SPAG5 ZNF280C RTF2 NCBP1 CBX5 GET4 IDI1 CFL2 DAP3 KIF11 S100A3 HSD17B12 DUS2 ASRGL1 SEH1L NIP7 CPT2 IDH3A CETN2 TRMT10C GLG1 TOP2B RAD21 EEA1 NUP98 NOL9 GINS2 PLAA PFAS HTATSF1 GOLPH3 AP2A2 MRPL3 RRM1 CSNK2B AIP CSK PRKAR2A DDRGK1 IFI16 GNAI1 NCAPG DOCK4 CDK4 PKN2 ASMTL MRPL44 TUBG1 LAMTOR2 TFRC CLNS1A WDR82 TMED5 RABGAP1 YWHAE NUDT5 UBTF ZNF148 RNPEP AHCYL1 ABCD3 MALT1 GALNT2 SDF2 ANP32E GATAD2B TP53BP1 PYCR3 PHF5A SEC24D TRIP13 RBM14 CPD XPNPEP1 PLD3 NFYC PDHA1 CDC5L PDZK1 SMARCC2 MRPS35 CSTF3 GRN ALDH9A1 CHORDC1 FRYL TRIM25 UBE2T ATP5ME GLB1L2 FXR1 PRPF4 SRP54 UBE2D3 MRPL39 COMMD9 PPP6R3 ADNP CA2 POLD1 DCXR FNDC3B GSK3B ERGIC3 LMAN1 MET MRPL11 COPS7A RBM15 NUP133 NDUFS1 RCC2 TNPO3 SMCHD1 NT5DC1 RBM47 DAP SDCBP SMYD3 GFM1 STOML2 GALE SLFN5 PTBP2 RPS6KA3 NAT10 AP1G1 MT-ND4 MRPS31 PWP1 ACACA PPP4C SF3B6 MRPL1 KIF4A ALCAM ZW10 ELP1 EIF2B2 ACTL6A SPATS2 ATP6V1H CPOX IMPDH1 PRRC2C DEK RCC1 POGLUT3 KPNA1 PDS5A MRPL48 GNS ATP2A2 GTF3C4 LAMC1 HECTD1 NOB1 NCAPH FAF1 PNPO ARSL TRIP6 DIS3 WDR26 RACGAP1 IPO11 UBXN7 CTSZ NPC1 EPB41L2 GCSH THOC3 ALKBH5 ATP2C1 COX17 EFTUD2 NAA50 HUWE1 CWC27 SMC2 NQO1 POLR2C ANKFY1 MRPS15 CNN1 RBM26 AURKA SMU1 QRICH1 MINPP1 ITM2B LYPLAL1 GTPBP1 ASF1B EMG1 MCCC2 CASP6 APPL2 GOLGB1 NIBAN1 NSF SMC1A NSUN2 PAIP1 COPG2 RAD50 RNASEH2B CAP2 KPNA4 FAM3C PLEKHA5 HSPA4L DHFR MRPS22 GOLIM4 NT5DC2 GCLM COPS2 ETFB MRPS17 LGMN TMEM35B ADPGK MPG DDX54 STK24 POLR2A PPP1R10 IPO4 SPG21 PSMA4 MRPS18B PTER TOR1AIP2 KIF2C MORF4L2 TPP2 SSBP1 SHMT1 DLGAP5 ATRX UNC45A CUL2 TWF1 PAPOLA TNS3 PPME1 MTA1 TRIO GNB2 MAT2A ARID1A RPL19 OGT ACADM SDHAF2 DCK TMED7 UBR5 MRE11 NUP37 NDUFAB1 TBCD HSD17B4 UMPS ERBIN PSMB8 TLE3 VCAN NBN MPRIP MRPS23 ZNF622 IPO9 CWF19L1

Column: mmc5.xlsx-sheet_1-Gene_Name_2
Genes (784): PKN1 ARPC5 PEX19 PGM2L1 NIBAN2 CORO1C AGRN GSDME AARS1 DNPEP GSTP1 ACTR1A OCRL ACTR2 BLVRB OLA1 DYNC1I2 DDT STXBP2 HSPA12A GYS1 HDLBP YWHAG TMEM214 UXS1 DBN1 GNA11 DDX21 KRI1 MGST1 POLR2E DCTPP1 PHB1 ISG15 CD2AP TCP1 TUBA1C AKR1A1 MYO6 MAP2K2 ASNS BCS1L SP100 CMAS MFGE8 RABGGTA GNA13 PFKP RAB5B GSN ECHS1 UBE2M BZW1 PSMD14 LRRC59 TUBA1B PCK2 PGM3 FHIP2A KIFC3 HNRNPA3 GFPT1 DHRS7 DDOST C1orf116 ABCB1 SLC35F6 MTHFD1 RANBP2 MAPK1 SUN2 NOP9 NFKB2 RALY YARS1 KRT19 RPE TGM2 AGFG1 CHURC1 TAGLN2 ADA PM20D2 F3 RRAS2 ALDH4A1 ANXA3 CRYAB NOC3L ITPR3 PPM1B PRPS1 VASP BCL2L1 DNAJC10 SHMT2 PAX8 LAD1 TSN AP3D1 CSRP2 LAMC2 ADPRS MYO1C PPP1R12C DST CDK5 NUDT3 TUBB3 ERO1A ZYX PROCR NCKAP1 UACA HNF1B TOR4A IGFBP7 LRRC1 PSMC5 GPR143 HEBP1 PPP2R1A FSCN1 HNRNPL GOT1 CAVIN1 FAHD2A CAST FSD1 DDX17 HSBP1 GCN1 PSAT1 GON7 PDIA5 CDKN2AIP CAB39 EPCAM PPP1R7 UGGT1 TXNDC12 MDH1 MAN2A1 PRMT1 TPD52L2 TKT TIMM23 SLC25A10 EPHA2 TUBB2A NAGK PML MACROH2A2 VCL OGDH DYSF ADD1 CAMK2D CCDC6 CS KRT80 SELENOH PUM3 DOP1B ACOT7 SPTLC1 PDPR DDX39A TYMP NXN H1-0 SLC29A1 RAB5A RPL17 MOGS DNAJB6 LGALS3 SH3BP4 DCDC2 COMT RBM42 CDH2 PTBP3 ADGRE5 ETHE1 MCAM RTN4 HNRNPLL MTHFD1L AKR1B1 MACF1 IRS1 MRPL40 SOAT1 LARS1 EPS8 ZFP91 EIF5B SLC75A1 GMFB CC2D1A ACAA2 PDK3 RNF213 TUBB2B HINT1 MAP4 RAB23 RRP1B IQGAP3 PFKL GDI1 ENO2 APEH TMEM205 EPS15L1 ITGAV PDXK ACSS2 CORO1B TMX3 UBE2L3 QPCTL AP2A1 CYRIB BCAM GALNT14 PRDX5 FDXR ARL6IP5 CUTA PON2 AK4 ACO2 TOMM22 VIM ABHD11 LPCAT1 ASAH1 ARPC3 AP1G2 CLDN1 PDHB OCIAD2 GSTO1 CAV2 DYNC1LI2 WARS1 MYL6B RASA1 MAP3K20 PAPSS1 MECP2 PVR CYFIP1 MEMO1 AP1B1 CNN2 CLIC4 TALDO1 CNOT12 STX7 SH3GLB2 QARS1 HPCAL1 HSPA2 FKBP8 SPR ARMCX3 SORBS3 FLNA HDGFL2 EPB41L3 DSTN RDX MAPK8 DAP EIF4B IAH1 SLC1A4 RDH13 CKAP4 IMMT H2AC19 ARHGAP29 SELENOM HSPE1 ARHGEF2 ACP1 SKIC2 HNRNPF CUL3 HK2 LMCD1 ILF3 SERPINE1 DYNLT1 EIF2AK2 JPT2 SPTAN1 AK3 RRM2 DDX6 HNRNPAB CTSB GLS HIBADH RPS24 RAB8B RBMS1 GLRX3 MTHFD2 NANS EIF6 ADD3 MSH2 MBOAT7 XRCC6 RAB32 ISYNA1 CLIC1 SLC25A24 OGFRL1 CBL CEP55 ARHGAP4 PALLD PIP4K2C GDI2 MSN TSPO SH3GL1 GPT2 LANCL1 AAK1 DCTN2 CAPNS1 EIF2S3 XRN2 FLII GPI RRAS ARPC4 GOT2 NEXN MAP1B CDK6 TBC1D2 PFN1 BAX DPYSL5 CYRIA NDUFA8 HNRNPUL2 TBC1D4 PPM1G UTP3 SVIL PGK1 PSME2 PTRH2 ANXA11 SPTBN1 PGAM1 YWHAZ ZC3H15 MYH9 STAT1 SEPTIN2 CRKL GIPC1 PCBP1 PSPH PPP1CB LMNB2 HSPD1 HNRNPUL1 ILKAP POLR1E ALDH1B1 CD70 GRHPR ALDH18A1 SEPTIN7 CDC42 HADHB FKBP1A PRKDC CLASP1 PPP5C NAPRT XRCC5 PPA1 HMGA2 SEPTIN11 TIGAR DDX18 PRDX6 SSB ICAM1 ANXA7 IGF2BP3 CALR CPNE7 EIF4A2 RHOC CLTC UBXN6 PICALM SNU13 SEPTIN10 WDR43 AP2B1 EHD1 THOP1 EIF2B4 NEDD8 HSP90B1 RTCB MYL9 FARSB SRP14 STARD3NL CIAO2B CALM1 PCYOX1 OPTN EPPK1 HYI SPAG1 TPM4 CDC37 IDH2 LNPEP SNRPD2 PDLIM7 KRT9 SNX9 KRT8 OST4 MSH6 PSAP NRBP1 HNRNPM NPEPPS LONP1 EEF1B2 NIFK TMEM245 CYCS EGFR TIMM50 PEPD PI4K2A PPFIBP1 STAT2 DDX24 HADHA ANXA2 BID CDS2 LIMA1 NUP210 TMCO1 MMS19 LNPK PACSIN2 PYGB LYPLA2 VPS35 VARS1 UCHL3 UBE2J1 TBCB CARM1 DPYSL2 STK39 PEBP1 DHCR24 PRPSAP1 AHCY SLC2A1 KHSRP CSRP1 ATIC ATP13A1 DDAH1 GRIPAP1 HOGA1 TECR POLDIP3 TTLL12 MYL6 TGFB2 ECH1 S100A11 EML4 CALD1 SLC25A1 NOL10 SDC2 JPT1 NCEH1 OGFR VAT1 BCAT2 PREP AP3S1 L1CAM STAU1 OTUB1 PDCD11 XPO1 ACTN1 DNAJB1 FARP1 LAMB3 PYCR1 FN1 GART MYO1B PEA15 KRT7 GCA EHD4 PPP2R5D CKB VDAC1 PNPT1 GLUD1 SNRNP200 PRKRA SPINT2 PPP1R13L SQOR DNM2 SPATS2L TNPO2 GORASP2 ADSL TRAM1 CDK2 FAM114A1 S100A3 ATL2 MPST SURF4 NAPA IRF3 APMAP ARFGAP3 CFL1 INA MAP4K4 ASL WDR1 TAGLN GGH TJP2 CEBPZ PDIA6 ARPC1B SH3BGRL PLOD3 EMD LASP1 DPP4 P4HB SAMM50 CPNE1 CYB5R3 RBMS2 ELOVL1 NECAP2 IDH1 ABHD12 DSP LRSAM1 PLEC ARPC2 GDAP1 SLC1A5 MAVS GSTK1 SYNPO DERA SCRIB SLC7A5 ITGB3 ERAP2 SPECC1L RAB10 PLS1 MYO9B LAP3 PPM1H MYOF THYN1 AGPS TSG101 TWF2 LTN1 RAB3B PAWR ITGA3 TRIP10 F11R ANXA4 DDX10 MELTF DPP9 MAP7 EXOC4 GNAS IRS2 ARL8B PRKCSH KCMF1 DPYSL3 SDC1 RAB3D LSM14A RAB6A HDGF TSLIG3A DIAPH1 LGALS1 TMSB4X CHCHD3 PLIN3 RNMT IRGQ MYDGF HDHD5 NARS1 NSUN5 VDAC2 NIPSNAP1 CAP1 AKAP12 TAGLN3 PYGL RHOG RAB11FIP5 TPD52 YWHAQ IQGAP1 DPP3 STK26 LRPPRC DYNC1H1 EFHD2 PRDX2 IST1 PDCD10 UCHL1 GUSB YWHAB PPIF RO60 OAT COTL1 CAPG MVP PNKP MPDZ GOLT1B PAFAH1B3 GARS1 PCBD1 COLGALT1 SGPL1 FHL2 TLN1 RALA CTNND1 JUP HEATR1 PDCD5 GET3 EPS8L2 DDX1 LRRFIP1 SAMHD1 PGLS RP2 QNG1 TARDBP HARS1 TMEM43 GGT1 USP39 COL4A2 PAPSS2 CCT7 WDFY1 RPS2 CORO1A ALDH16A1 DDX27 AIFM1 PDLIM5 QKI RRBP1 PIN1 MAP1S LPP HK1 OGA EIF4E UBA1 AHNAK TUBA1A HKDC1 UGDH RSU1 NOP56 FBXO2 RAP1GDS1 UBR4 TES GNPDA1 NNMT APP ME2 PSMA5 AP2M1 TMOD3 ARF6 TUBB4A VPS50 SOD2 SFN RHOA CHMP4B UGP2 DAZAP1 RBP7 ADSS2 LAMA5 TSPYL5 RAB3GAP1 API5 GPX4 PSME1 CMPK1 VPS29 TNFAIP2 GPD2 CAPN2 YWHAH CAPN1 NUP35 ARHGEF16 NIBAN1 TUBB MGST3 CCDC124 HDAC6 ACTR3 MCU NUCLEOLIN NT5C2 APOL2 MAP7D1 ESYT1 TMEM65 GNAI2 KIF2A CHCHD6 ENAH CYB5B DNPH1 S100A6 CAD PDLIM1 AHNAK2 POFUT2 NOP58 PALM2AKAP2 FBL PLCG1 CXorf38 UBXN4

Column: mmc5.xlsx-sheet_1-UP_DIFF_0_P_0_05
Genes (561): ARPC5 TECR DYNC1H1 GPI LARS1 TSN MTHFD2 GDI1 ZYX ABHD12 VCL PFN1 CEBPZ CLIC4 NIBAN2 OTUB1 PGM2L1 DERA MVP NUCLEOLIN PROCR JPT2 DBN1 APOL2 CUTA DNM2 F3 PICALM STK39 FSD1 MELTF VIM CXorf38 MAPK1 MYL6 ARHGAP29 RRBP1 LAMA5 PI4K2A GART NXN SNU13 HDLBP HADHA BAX S100A11 TRAM1 RBP7 PDCD11 HEBP1 GFPT1 PPP1R7 TUBB3 RTCB ANXA4 CMPK1 AGPS RAB10 SPTBN1 STXBP2 CDC37 TMX3 COTL1 HPCAL1 HNRNPUL2 AP1G2 MTHFD1 SNRNP200 PML OAT FLII PACSIN2 ITGAV IMMT CNOT12 FKBP1A DST GALNT14 PAPSS2 TXNDC12 TYMP NEXN DSTN GLRX3 NIFK DYNLT1 NAPRT PSAT1 WARS1 C1orf116 HNRNPL SLC1A4 TIMM50 CAVIN1 TAGLN2 GGT1 WDR43 RTN4 CAPN1 LASP1 SDC1 SVIL CAP1 HINT1 LRRFIP1 PDLIM1 GSTO1 HSPD1 HOGA1 MYDGF IDH1 MSH6 TJP2 CAST GSDME NARS1 GNA11 PDIA6 CLIC1 PCK2 ARL6IP5 TPD52L2 STAT1 LAMB3 PEPD PEA15 SEPTIN2 RBMS2 MAP2K2 LNPK PRPS1 PRDX5 MOGS HYI LMNB2 KRT19 ANXA7 YWHAQ ACTR3 EFHD2 CAB39 QARS1 UBXN4 HDGF CFL1 HK1 TPM4 MPST PPM1G AK4 TCP1 LYPLA2 MDH1 CNN2 PPP5C IRS1 DHCR24 UCHL3 P4HB SLC25A1 GIPC1 RPL17 PCBP1 COMT ABCB1 PPP2R1A CALM1 PDLIM7 PFKP ADD1 MAN2A1 TUBB SPTAN1 CRKL AP2M1 LAP3 ACTN1 AP2A1 SPAG1 VPS29 NECAP2 UGP2 ADSL CORO1C DDX27 PCYOX1 HK2 HNRNPA3 DCDC2 PHB1 HNRNPM OCIAD2 ATP13A1 DCTN2 L1CAM MYH9 DDX6 ISYNA1 EIF5B PRPSAP1 RAB32 SLC25A24 APMAP ENAH CYB5R3 RRP1B NT5C2 CAPNS1 PTRH2 PPM1B AHCY LRSAM1 NAPA TSPYL5 WDR1 TMCO1 RPS24 CKAP4 NANS TUBB2B ELOVL1 HSPE1 BID PCBD1 SP100 DDT NUP35 SURF4 GPX4 TSPO GSTP1 TGM2 CLTC TAGLN PYGB AAK1 AKR1A1 PPP1R13L GORASP2 GPT2 PSME1 RALY SH3BGRL EPPK1 PLIN3 XRCC5 CYCS NAGK SRP14 MAP7D1 EML4 RAB6A ALDH1B1 TRIP10 PSPH EMD FAM114A1 SLC75A1 VDAC1 DYNC1I2 TNFAIP2 PALM2AKAP2 MYO1B ADSS2 MYL9 CDC42 RP2 GCN1 PNKP YWHAG HADHB DDOST CARM1 UBE2L3 TMSB4X MAP1B UGDH YARS1 PSMC5 DPP3 OGFR EIF6 RASA1 MACF1 EEF1B2 SHMT2 NCEH1 COL4A2 PPM1H ATIC STK26 TUBB2A ACP1 ARPC3 SNRPD2 CYRIA UGGT1 JUP SH3BP4 CHCHD3 ZC3H15 PYCR1 KRT80 TNPO2 ARF6 ANXA3 HKDC1 GON7 NOP56 RHOC ASL TMOD3 EIF4A2 OST4 PEBP1 PDCD10 NEDD8 TBCB RAB11FIP5 TUBA1C CSRP2 VDAC2 S100A6 TMEM65 KRT7 GOLT1B ILF3 ADA PUM3 CDH2 RRM2 PGAM1 STX7 UXS1 APEH IST1 EPCAM H1-0 KHSRP MAP7 ETHE1 AP3D1 PDLIM5 DOP1B GNAS ACO2 CLASP1 FLNA SEPTIN7 LAD1 RDX IGFBP7 TLN1 TMEM205 GLUD1 SELENOM UBA1 ARPC2 SFN IQGAP1 UBE2J1 GDI2 CCDC6 PSME2 MFGE8 TUBA1B AKAP12 EHD1 VPS35 AP1B1 MAP4 EPS8L2 MAP1S ARHGEF16 HMGA2 LGALS3 GPD2 IGF2BP3 IAH1 DPYSL5 COLGALT1 PYGL RPS2 FBL PDCD5 CCDC124 CALD1 TUBB4A BZW1 CYFIP1 EPHA2 SLC2A1 DDX17 SH3GL1 MYOF UCHL1 JPT1 SPATS2L DPYSL3 MYO1C KRT8 CDK6 ANXA11 LAMC2 UBE2M SSB MSN HNRNPF SGPL1 HNRNPAB NPEPPS LGALS1 PIN1 CLDN1 ACSS2 CD2AP CDK5 XRCC6 SLC35F6 PAWR CAMK2D PDXK HDGFL2 POLDIP3 RAB3B PGK1 PRDX6 GMFB PPA1 PVR TUBA1A BCAT2 CIAO2B MMS19 SDC2 SYNPO YWHAB XPO1 HSPA2 CORO1B BCAM RAP1GDS1 EPB41L3 DDX21 NNMT PPP1CB ACOT7 MAP4K4 DHRS7 SPR OGA DNAJC10 GOT1 INA FAHD2A CS PFKL ARHGAP4 PPFIBP1 CAD PLEC LRRC59 EIF4B PRKCSH LONP1 CPNE1 LPP ISG15 RAB5B EIF2AK2 SLC1A5 RRAS VASP AHNAK2 MYL6B HSBP1 LANCL1 DDX39A PRKRA CAPG NOP58 ARPC1B GGH SERPINE1 PRDX2 CKB ARFGAP3 AGFG1 CAPN2 TPD52 ADD3 VAT1 DSP ESYT1 YWHAZ NCKAP1 DPYSL2 ACTR1A AHNAK ICAM1 CRYAB ENO2 FN1 CHMP4B ALDH18A1 ASNS ANXA2 PSMD14 PAFAH1B3 FSCN1 GLS DYSF ERO1A CHCHD6 EHD4 BCL2L1 RAB3D TOMM22 ITPR3 TKT VARS1 DYNC1LI2 RRAS2 STAU1 LIMA1 PRKDC SQOR YWHAH NOC3L GYS1 ACTR2 TALDO1 SPECC1L LRPPRC IRGQ PRMT1 HSP90B1 PGLS NFKB2 CALR FKBP8 CORO1A CTNND1 RSU1 CCT7 CYRIB PALLD PIP4K2C MBOAT7 LMCD1 RALA GARS1 TES ARPC4 DDX18 PKN1 DDX1 CYB5B OGFRL1 OPTN SLC7A5

Column: mmc5.xlsx-sheet_1-DOWN_DIFF_0_P_0_05
Genes (401): RFLNB TCERG1 MTREX ALKBH5 SDHA MRPL3 PTPN13 SSBP1 RRM1 SPAG7 CLNS1A MRPS31 ARSL ATP6V1C1 INTS3 PAIP1 RAB13 P3H2 MRPS18B TBCE PCID2 CFL2 IDI1 COPS7A PDZK1 NSF FLOT1 GPN1 GALNT7 ABCE1 POLD1 RFC5 SULT1A1 ANKFY1 UMPS NUP37 MORF4L2 NOL9 TWF1 MOV10 FTO SRPRB PPT1 CHP1 YY1 SHMT1 SPART PRIM1 UBE2O RPS6KA3 CLUH STOML2 RAD21 SDCBP CA2 COPG2 MATR3 CTNNA1 LZTFL1 NUP43 EFTUD2 RBBP7 TGFBI PDS5A XAB2 TOMM70 RFC4 VAMP7 TUBG1 NFYC IFI30 CHORDC1 UBAP2L RPAP3 PTBP2 AURKA UFL1 MMACHC G3BP2 YARS2 SUZ12 ADPGK CBX5 IPO4 GLB1L2 SMC1A RBM25 CRTAP LUC7L3 ACO1 PIK3R4 RCC2 GTF3C1 MRPS6 MDC1 RBM26 MYLK OXCT1 TRIP13 DNAJB4 TRMT10C TBCD NCAPG PGM1 NASP IFI16 PYCR3 VCAN POR KRT18 ALDH9A1 DLGAP5 GNS DCBLD2 FADS1 QRICH1 NUP85 MRPS7 AKAP1 RFC2 RPRD2 SQSTM1 SMC3 MRPS35 ALDH6A1 BAZ1B PPP1R10 YWHAE SRP54 CDH6 GALNT2 MCCC1 CPT2 DNAJC13 PRPSAP2 CNN1 CDC123 BLMH MRPS15 BAZ1A LRPAP1 HSPA4L ZNF280C ERBIN NAA25 DDX3X SDHAF2 MRPL1 LGMN DDRGK1 NUP155 PPP6R3 NIP7 MRPS22 GLG1 DCUN1D1 UBE2T FAM3C DNM1 TOR1AIP2 TRIO DHX8 ACIN1 P3H1 USP48 PAIP2 PPME1 HMGB2 ATP2C1 ATG3 CSTF1 NDUFS1 NOB1 MESD CHD4 STAG2 COASY NSUN2 GALE NUDT16 NT5E TRA2B PRPF4 DIDO1 MRPS27 MRPL44 CAT DHFR KIF23 CDK5RAP3 SPAG5 HECTD1 PRRC2C COPB2 CAP2 NXF1 ELP1 TNS3 FHL1 PRMT5 NUP133 PPP2R1B ARHGAP18 CDK4 ZNF148 IMPDH1 POGLUT2 GYG1 TBC1D23 PUM1 GNAI1 COPA PLRG1 GTF2I THOC2 NCAPG2 SERPINB1 DIS3 SMC4 HSDL2 CDC20 MRPL11 EHHADH HSD17B4 WDR82 IDH3A ARHGAP17 QSOX2 ACTL6A HLTF RPL19 HNRNPH1 KNTC1 TARS1 ACACA SPNS1 ANP32E DHX36 GOLGB1 TOP2A ABCF3 PRMT7 ACSL4 TOP2B MTR ANKRD17 LUC7L2 GOLPH3 HPF1 GMPS MRPL37 KIF11 GAPVD1 XPO7 NAT10 NELFE AHCYL1 MCCC2 USP13 DNAJC7 AFAP1L2 EXOSC2 RAB7A NQO1 PLCB4 GEMIN4 SMARCA5 IPO8 CEP43 DCXR MTA1 SRI RACGAP1 POLR2C HMGB3 TRAP1 RAD50 POLR2A AIMP1 VAV2 TP53BP1 S100A2 NCK1 PPP1CA RBM10 TYMS UNC45A UBTF GCLM ITCH PRPF8 DAP3 MRPL47 M6PR UBR5 AIP RBM15 HUWE1 GPKOW FUBP1 ARID1A NAA15 TAF15 PLOD2 TTC4 PAPOLA STK24 NAA40 LMAN1 ABCD3 ATP2A2 SEC24D PLOD1 USP7 VAC14 NEU1 POLR2B NBN THUMPD1 MRPL48 PFAS SMU1 OGT HNRNPA1L3 SRRT SLFN5 UNG FXR1 KDM3B PHLDB1 MKI67 WDHD1 CMTR1 DHX30 CRNKL1 CSTF3 CTNNB1 NMD3 TXNRD1 RASAL2 DUS2 PHIP ATRX TXNL1 PPA2 NNT HMCES RBM4 TNPO1 PHF5A DDX54 KIF4A MRPS23 MRFAP1 PBRM1 NUMA1 C12orf57 PRIM2 GTF3C4 IPO9 EIF4G1 GATAD2B CTR9 DLAT YTHDF2 NT5DC1 ZW10 EPB41L2 PUF60 RRAD U2SURP ITM2B OSBPL9 MOXD1 NDUFB11 TFRC HTATSF1 POGLUT3 FRYL PODXL CRABP2 SUPT16H EMG1 GOLIM4 MRPL28 TLE1 RTF2 RBM14 RNPEP SMARCC2 TBL1XR1 NFU1 MET DARS2 GSR HCFC1 ASCC3 CEP97 EIF1 ATP2B1 SMC2
